Paper: PMC6086399
Source: Rummagene, which extracts columns of genes from supplementary tables. Genes are given as human symbols even where the study used another organism, and not in the table's order.

Column: pone.0201851.s003.xlsx-Sheet1-miR-1307-3p
Caption: TargetScan, we obtained 336 and 20 predicted target genes of miR-323a-5p and miR-1307-3p, respectively (**S3 Table**)  Predicted target genes of miR-1307-3p and miR-323a-5p.Prediction score threshold was set to 0.7 as default.(XLSX)  Click here for additional data file
Genes (18): C3orf70 EHMT1 EMP3 FAM229A FLII INAFM1 IQCB1 MOV10L1 NADSYN1 NDRG2 PATL2 RPS11 SLC22A1 STARD9 TBC1D10C TFPT TMEM161A VKORC1L1

Column: pone.0201851.s003.xlsx-Sheet1-Unnamed_1
Genes (19): C3orf70 EHMT1 EMP3 FAM229A FLII INAFM1 IQCB1 MOV10L1 NADSYN1 NDRG2 PATL2 RCC1L RPS11 SLC22A1 STARD9 TBC1D10C TFPT TMEM161A VKORC1L1

Column: pone.0201851.s003.xlsx-Sheet1-miR-323a-5p
Genes (320): ABCA2 ABCC9 ACP6 ADCY10 AFF4 AGO1 AKR1B1 ALPK1 ALS2 AP5S1 ARL13A ARMC6 ASAP1 ASH1L ASH2L ATXN1 BBS1 BMP1 C1orf21 C8orf33 CABYR CACNG4 CAPN12 CAPN6 CATSPERG CBX5 CCDC80 CD300LG CD6 CDK6 CDR2L CFAP20DC CISD1 CIT CLCN5 CLDN3 CLEC1B CMTM4 COG4 COL13A1 COL5A2 CPNE6 CREB5 CRHR2 CRISPLD1 CSAG1 CTIF CTNS CYP2C18 DCTN4 DCTN6 DDAH1 DDB1 DGCR6 DGCR6L DHX38 DOK4 DPM1 DTWD1 DUOX1 EEF2K EIF4E ELFN2 ELSPBP1 ENOSF1 ERCC1 ERCC6L2 EXD3 FAM193B FAM221B FAM81A FAM91A1 FAXDC2 FBXO17 FBXO41 FCSK FLG2 FLI1 FLNA FMO2 FPGT-TNNI3K FPR3 FYB1 G0S2 GABARAP GABRR2 GANAB GCNT3 GDF11 GIMAP4 GIN1 GLCCI1 GLG1 GLRB GNB1L GORASP2 GPM6B GPR173 GPR61 GRM2 GSPT2 HID1 HIRIP3 HOOK3 IGLON5 IKZF4 IPO4 IQCH KCNH6 KCNJ14 KCNMA1 KIF14 KLF12 KLF6 KLF8 KLHL8 KLK15 KMT2A KMT2C KPNB1 KRT20 KRT4 LDOC1 LSM3 LTBP2 LUZP1 LYRM4 MARCHF10 MBD5 MCU MEIS1 MFAP2 MIER3 MINK1 MMP16 MRPL21 MRTFA MTREX MUC16 MYB MYH10 MYL9 MYLK MYLK2 MYO16 NANOS1 NAV3 NBAS NCKIPSD NFASC NFAT5 NFIA NIFK NKD2 NKTR NKX6-1 NNAT NOVA1 NOVA2 NPC2 NRG1 NRG2 NSUN2 NTF4 NUDT3 NUP85 ONECUT2 P2RX7 PAQR3 PDE6H PDGFRB PDPK1 PELI3 PGAP6 PHACTR1 PIGS PKD2 PKD2L1 PKDCC PLEKHG4B PLPPR2 POGZ POLR2I POP4 POU2F1 POU2F2 PPIA PPP1R12A PPP2R5D PPT2 PPTC7 PRB3 PRDM15 PROM2 PRPF19 PRPS2 PSD3 PSD4 PSMF1 PTPN4 PTPRE PYCR1 QTMAN RASA1 RASGRP2 RBBP4 RBM28 RBMX REL RFLNB RHOBTB1 RHOF RHPN2 RIOK2 RNF123 RNF130 RNF157 RNF207 RNMT RNPC3 RPP30 RPS19BP1 RTL4 RYR1 SACK1F SAP30BP SAXO1 SCN3B SEC24A SEMA4A SENP1 SEPTIN3 SEZ6 SH3YL1 SIGMAR1 SIPA1L1 SIRPA SLC13A3 SLC16A14 SLC16A4 SLC25A1 SLC25A23 SLC34A2 SLC35E1 SLC36A2 SLC4A8 SLX4IP SMYD1 SNURF SP3 SPINT1 SPOP SRSF5 SSUH2 ST13 ST3GAL4 STIM1 SURF6 SYNPO2L TBC1D17 TBXA2R TCEA2 TESMIN TFCP2L1 TGFBI TGM2 THRB TLK1 TM9SF3 TMC2 TMED10 TMEM39B TMEM63C TNFRSF11A TNRC6A TOP3B TP53BP2 TP53I11 TPH1 TRAM1 TREML4 TRIM26 TRIM52 TRPC7 TRPM8 TTC39C TTYH1 TULP4 UBE2J1 UBE2K UBTF UNC5A UQCR10 USP3 UTRN VANGL1 VCAN VIRMA VPS13B VWCE WDR62 WDR74 WIPF1 WRAP53 WSCD1 WWOX YTHDF3 ZBTB16 ZBTB37 ZBTB42 ZFP64 ZFYVE26 ZKSCAN8 ZMIZ1 ZNF142 ZNF654 ZNF704 ZNF773 ZNF862 ZYX

Column: pone.0201851.s003.xlsx-Sheet1-Unnamed_4
Genes (319): ABCA2 ABCC9 ACP6 ADCY10 AFF4 AGO1 AKR1B1 ALPK1 ALS2 AP5S1 ARHGAP11B ARL13A ARMC6 ASAP1 ASH1L ASH2L ATXN1 BBS1 BMP1 C1orf21 C8orf33 CABYR CACNG4 CAPN12 CAPN6 CATSPERG CBX5 CCDC80 CD300LG CD6 CDK6 CDR2L CFAP20DC CISD1 CIT CLCN5 CLDN3 CLEC1B CMTM4 COG4 COL13A1 COL5A2 CPNE6 CREB5 CRHR2 CRISPLD1 CSAG1 CTIF CTNS CYP2C18 DCTN4 DCTN6 DDAH1 DDB1 DGCR6 DGCR6L DHX38 DOK4 DPM1 DTWD1 DUOX1 EEF2K EIF4E ELFN2 ELSPBP1 ENOSF1 ERCC1 ERCC6L2 EXD3 FAM193B FAM221B FAM81A FAM91A1 FAXDC2 FBXO17 FBXO41 FCSK FLG2 FLI1 FLNA FMO2 FPGT-TNNI3K FPR3 FYB1 G0S2 GABARAP GABRR2 GANAB GCNT3 GDF11 GIMAP4 GIN1 GLCCI1 GLG1 GLRB GNB1L GORASP2 GPM6B GPR173 GPR61 GRM2 GSPT2 HID1 HIRIP3 HOOK3 IGLON5 IKZF4 IPO4 IQCH KCNH6 KCNJ14 KCNMA1 KIF14 KLF12 KLF6 KLF8 KLHL8 KLK15 KMT2A KMT2C KPNB1 KRT20 KRT4 LDOC1 LSM3 LTBP2 LUZP1 LYRM4 MBD5 MCU MEIS1 MFAP2 MIER3 MINK1 MMP16 MRPL21 MRTFA MTREX MUC16 MYB MYH10 MYL9 MYLK MYLK2 MYO16 NANOS1 NAV3 NBAS NCKIPSD NFASC NFAT5 NFIA NIFK NKD2 NKTR NKX6-1 NNAT NOVA1 NOVA2 NOX5 NPC2 NRG1 NRG2 NSUN2 NTF4 NUDT3 NUP85 ONECUT2 P2RX7 PAQR3 PDE6H PDGFRB PDPK1 PELI3 PGAP6 PHACTR1 PIGS PKD2 PKD2L1 PKDCC PLEKHG4B POGZ POLR2I POP4 POU2F1 POU2F2 PPIA PPP1R12A PPP2R5D PPT2 PPTC7 PRB3 PRDM15 PROM2 PRPF19 PRPS2 PSD3 PSD4 PSMF1 PTPN4 PTPRE PYCR1 QTMAN RASA1 RASGRP2 RBBP4 RBM28 RBMX REL RFLNB RHOBTB1 RHOF RHPN2 RIOK2 RNF123 RNF130 RNF157 RNF207 RNMT RNPC3 RPP30 RPS19BP1 RTL4 RYR1 SACK1F SAP30BP SAXO1 SCN3B SEC24A SEMA4A SENP1 SEZ6 SH3YL1 SIGMAR1 SIPA1L1 SIRPA SLC13A3 SLC16A14 SLC16A4 SLC25A1 SLC25A23 SLC34A2 SLC35E1 SLC36A2 SLC4A8 SLX4IP SMYD1 SNURF SP3 SPINT1 SPOP SRSF5 SSUH2 ST13 ST3GAL4 STIM1 SURF6 SYNPO2L TBC1D17 TBXA2R TCEA2 TESMIN TFCP2L1 TGFBI TGM2 THRB TLK1 TM9SF3 TMC2 TMED10 TMEM39B TMEM63C TNFRSF11A TNRC6A TOP3B TP53BP2 TP53I11 TPH1 TRAM1 TREML4 TRIM26 TRIM52 TRPC7 TRPM8 TTC39C TTYH1 TULP4 UBE2J1 UBE2K UBTF UNC5A UQCR10 USP3 UTRN VANGL1 VCAN VIRMA VPS13B VWCE WDR62 WDR74 WIPF1 WRAP53 WSCD1 WWOX YTHDF3 ZBTB16 ZBTB37 ZBTB42 ZFP64 ZFYVE26 ZKSCAN8 ZMIZ1 ZNF142 ZNF654 ZNF704 ZNF773 ZNF862 ZYX
